Gene lists read by software from the paper's tables and supplementary files (Rummagene). Names were converted to human gene symbols, whatever the organism studied; row order is not kept.

Genes (15): PARP14 PARP12 TIPARP PARP3 PARP16 PARP11 PARP2 PARP1 PARP4 PARP8 PARP10 PARP9 PARP15 ZC3HAV1 PARP6
Column: 41421_2021_Article_323.nxml--ARTD_family_members
Caption: metabolism, gene expression, inflammation, aging, carcinogenesis, and cell death, thus linking ADP-ribosylation to these processes6,7,**1**  Human ARTD family members and their involvement in selected intracellular signaling pathways, their cellular localization and catalyzed products as well as their affinity for NAD+ 7,17,26,28ARTD1ARTD2ARTD3ARTD4ARTD5, PARP5aARTD6, PARP5bARTD17ARTD14, TIPARPARTD16ARTD9, BAL1ARTD10ARTD11ARTD12ARTD13ARTD8, BAL2ARTD7ARTD15

Genes (12): PARP10 PARP4 PARP12 PARP2 ZC3HAV1 PARP6 PARP11 PARP15 PARP3 PARP1 PARP8 PARP16
Column: 41421_2021_Article_323.nxml--Alternative_name

Paper: PMC8560908
